Paper: PMC5777739
Gene lists read by software from the paper's tables and supplementary files (Rummagene). Names were converted to human gene symbols, whatever the organism studied; row order is not kept.

Column: oncotarget-08-114877.nxml--Hugo_Symbol
Caption: hybrid-capture sequencing, there were 1,192 genes common between the melanoma cell line (n = 5**3**)  Testing for mutually exclusive mutation patterns found in cell lines (n = 53) by the Comet Exact Test with multiple testing correction by the Bonferroni methodNRASMAP2K1IDH1RB1NF1PTENTP53
Genes (31): MAML2, NCOA3, RECQL4, TENM1, AAK1, CLTCL1, ADGRG4, MAP3K14, CREB3L2, KAT6B, ALPK2, CHD1, MSH3, VEGFC, KAT6A, NR1H2, UNC79, PDE4DIP, ITPR2, PEAK1, MAML3, AKAP12, PRKDC, NEK3, GRIA3, KMT2C, MAP3K1, CTBP2, AKAP9, ASPH, PIK3C2G

Column: oncotarget-08-114877.nxml--Gene_1
Genes (7): IDH1, NRAS, NF1, TP53, PTEN, BRAF, MAP2K1

Column: oncotarget-08-114877.nxml--Gene_2
Genes (7): NRAS, IDH1, NF1, TP53, PTEN, MAP2K1, RB1
